Paper: PMC12135009
Gene lists read by software from the paper's tables and supplementary files (Rummagene). Names were converted to human gene symbols, whatever the organism studied; row order is not kept.

Column: jkaf085.nxml-Table_1-Human_ortholog_Gallegos_et_al_2012
Genes (18): RAB10, RAB14, RAB18, RAB19, RAB1A, RAB21, RAB27A, RAB28, RAB2B, RAB30, RAB32, RAB33A, RAB35, RAB37, RAB5C, RAB6A, RAB7A, RAB8A
